Paper: PMC12181969
Gene lists read by software from the paper's tables and supplementary files (Rummagene). Names were converted to human gene symbols, whatever the organism studied; row order is not kept.

Column: mmc1.docx-0-Site_name
Genes (9): NRAS RAF1 PSMD1 RPS5 LZTR1 PTPN11 KRAS SOS1 BRAF
